Gene lists read by software from the paper's tables and supplementary files (Rummagene). Names were converted to human gene symbols, whatever the organism studied; row order is not kept.

Genes (8): MMP13, COL3A1, COL2A1, RUNX2, MAFB, C1QTNF1, ANGPTL2, COL10A1
Column: 13018_2024_4939_MOESM1_ESM.xlsx-Primers-Supplemental_Table_S1_Primer_sequences_used_in_RT-qPCR_analysis

Genes (1970): LURAP1, ZNF284, OR51M1, H3C4, CCDC179, CAMK2B, ABCA13, CCDC80, PDLIM1, CACNA1I, CEP15, GAB1, PPP1R14B, H2AC21, CIT, CMA1, CENPE, LONRF3, SMAD7, NPAS2, EPDR1, HCLS1, AVIL, AEN, BMPR1B, MARCO, LDHAL6A, SLC5A10, CEP250, DOK3, APOBEC3H, ZSCAN31, FAM43A, LMTK1, COL1A1, LARGE2, ULK1, SLIT3, SLCO2B1, IRS2, CORO1A, BUB1, NPFF, NR4A1, BEND5, ZNF367, BDKRB1, ANGPTL7, MYC, ARHGDIB, FUT5, TSLIG3A, ADGRA2, ADCY2, GPR153, WNT7B, INMT, MAPK15, TNS1, VIPR1, CAMK2N2, ZNF81, SPON2, CDHR4, SHISA9, MAFF, FHIP1A, ITGB8, ABCG5, PARP15, TFPI2, H3C2, LIME1, IFNA1, STPG3, EMC7, UHRF1, REEP1, ANGPTL4, N4BP2L1, MSC, MPEG1, EMC9, NDUFB1, DNAJC12, SASH1, CEP55, CCBE1, ITGAX, PTGES3L, LAYN, RLIM, JPH1, OGFR, RAB23, STMN3, SHC4, LRRC8E, CPNE2, ZNF695, ZNF492, TUBA1A, GPRC5B, ATF3, CAP2, FAP, BICD2, DCDC2, CD37, IER5, S100A10, BNIP3, ARID5B, IRF2BP2, PER1, SFMBT2, C1QTNF2, KIF5A, KRABD3, MIEN1, POU2F2, LAMB1, TUBA1B, FAM111B, EVA1A, RGS9BP, LAPTM5, UBE2T, KIF18B, NUF2, STK39, LRFN5, STAB1, CARD6, AP1S3, SH3TC2, DNAJB9, CCL4, CDKN1A, ODAM, AQP1, NECAB3, HSBP1, SLC51B, RCBTB2, GRIK1, CTH, PFKFB1, HERC5, ZNF30, FAIM2, MOAP1, AGTR2, C1orf87, CCNI2, THEMIS2, S100A4, MKNK2, OPN3, CHN1, CDCA2, DYRK3, C2CD4B, CSF1R, GBP2, DCST1, DENND4A, DAGLA, PLXNA2, PRSS27, ABCA1, RLF, GEN1, ELL2, LRRC14B, RHOBTB3, SESN2, GPT2, PPP4R4, ADTRP, PIK3R5, GPNMB, CLP1, TIMELESS, ARHGAP10, REM2, CKMT2, CHRNA1, POLR2L, CPA4, C17orf100, FAM133A, ARL4C, ST6GAL2, CHST4, SERPINE1, RGS11, DMBT1, PCLAF, FAT4, CCNJ, VSIG4, H3C1, OTUD1, CLIC3, CISH, HLA-F, ANLN, TTC21A, MAP1A, HBA2, MMP11, ISM1, ETS2, BTG1, TBC1D15, RUNDC3A, NPR3, TOB1, PTPN22, ZFP3, PRAME, EGLN3, ALDH3A2, PPP1R1A, ERI2, KIT, NLRP3, TMBIM1, MSR1, BMP1, BMP8B, GLRX5, SLC37A2, ADAMTSL5, ATG2A, SLCO2A1, C1QB, TBXA2R, KCNC1, TULP2, PIK3CG, LRIT3, FBXO32, DLL4, C16orf54, SAMD13, RNASE1, FUT3, DPH3, MT1X, FAM13A, TMEM215, CYP19A1, ST8SIA4, H1-10, EHD1, DNER, S100A8, CTHRC1, PCDHGA1, NGF, ASS1, BCOR, CHST2, CA1, MIDN, PDE2A, TWIST1, LIPA, H2BC17, KCTD21, LOXL1, SIK2, IGF1, BAIAP2, SOX9, B3GALT6, FLNC, SLC8A3, SPSB4, MATN3, TLE3, BIRC5, FSTL1, TSPAN15, ADGRD1, RHOB, SGK1, CDK6, AKAP12, HSF4, EFNB3, ARHGEF2, TULP3, ZMIZ1, FOSB, IFI30, EHD3, TPBGL, MAB21L3, BCL3, CENPF, TSPAN12, TUBB2A, ASNS, RP2, NIP7, TNFRSF10D, CIMAP1C, SOCS3, RARA, MEX3D, IGFALS, MSX1, NRXN2, VGLL3, CLEC12A, TMEM107, SEMA3C, DSEL, COL5A1, GYG1, C14orf119, NAT1, ROBO2, SLC7A5, STX11, LDHD, VGLL4, CBLN4, GPR146, GLRX, TNNI2, VSNL1, MED20, LIPC, GMPR, ADAMTS12, TMEM221, CCND1, NEXMIF, PRCD, OR52D1, FXYD1, LZTS2, SMIM3, PGAM4, LRRIQ3, ANPEP, GPR3, BHLHE22, TMEM176B, ZSCAN23, OSBPL3, ATRNL1, WNT10B, HUNK, ZNF395, CXCR4, USP17L7, NRARP, EID2B, THBS2, ERCC6L, ZSCAN16, ZBP1, FAM186A, LRRC8C, CKAP2L, NT5DC2, MYOM3, GMFG, SLC2A12, COL3A1, NEFH, ACSM6, GPER1, EGR3, BCO1, SLC34A3, HLA-DRA, COL1A2, CRIP1, JAK3, GAB2, GPX3, LYZ, PAIP2B, EFCAB9, GPX8, PRR11, CCNH, ALPL, HLA-DMB, CRABP2, CFAP96, RAP2B, ABRACL, FOXD2, SNX20, CAMK2N1, DEUP1, KCNAB1, C12orf75, BFSP1, FLRT2, RGS4, RASSF5, USP2, EEIG2, SERPINA11, OSER1, PHLDB3, IFRD1, INKA1, GRM6, GPR161, PON2, LGI2, PLK4, TMEM63C, CLDN5, GARIN4, FAT3, TAS2R9, SULT1C4, POLQ, SYK, PLTP, SNX10, ULBP2, ARHGEF5, SLC19A2, KCNS3, CDC25A, PLEKHA7, TAMALIN, RTL9, STXBP6, CXXC4, PBK, CCR9, CAMK2A, SLITRK6, FRK, POLR1G, WNT5A, MS4A4A, PANX2, MUC12, RCC2, TNC, BEX2, SLC16A10, ZNF878, LCLAT1, DSE, SLC68A1, GAP43, PNP, ZNF185, CD276, ZNF442, STEAP1, SYNE3, TMEM88, CATIP, PER2, RAB27B, CHMP1B, CD74, KNL1, HILPDA, SLC35G5, PCDH18, RGS16, CITED2, ENPP6, TNFSF15, EYA4, TINAGL1, INSC, SPTLC3, CIMAP1B, MAP1B, MMP28, RUNDC3B, ADAM12, UNC80, CHAC1, IGF2, HTRA1, KIFC1, TLE2, NDUFA12, ZBTB16, IL27RA, TAS2R10, PLCB2, APOD, CCDC28A, ABCC10, SDC4, PEG10, CFAP141, MYL11, PCDH17, PTTG1, TRAM1L1, NRP2, MYO7A, MAMDC2, CEP95, SKP2, BUB1B, CSRNP3, ZNF93, CKLF, CA11, TAS2R50, C1QA, PLIN5, GALR3, AMPD3, R3HDML, FNDC5, RGS6, MGAT4B, ITGA5, RXFP4, FGD5, CSDC2, CPSF4L, HJURP, COL15A1, DDX28, NECTIN4, CLEC3B, PIM1, CATSPER1, TXNL4A, CYP3A5, GRIP2, PRSS23, ZNF703, GLUL, ZNF718, ANOS1, ATOH8, PPME1, GASK1B, SPAG17, CXCL14, TACR2, CERS1, ZNF850, RNF144B, TIMP1, RAP1GAP, SERPINA5, CPNE4, LEF1, NRP1, PADI4, OTUB2, AQP3, CLDN7, INSL3, SYT4, DHDH, EMB, C4BPA, CALCOCO1, VPS37D, LILRB2, GDAP1L1, MCL1, SH3TC1, XAB2, C1QTNF1, SLC2A1, TAF9B, RAB15, ADCY1, ACSL4, STAC2, SOX11, CMTM3, BIRC3, ZNF454, RNFT2, SYCE2, PDLIM7, TMEM59L, SLC16A6, ARRDC3, CYP4F22, MYZAP, GRIA2, RPIA, UBTD1, CD4, PTPRC, S100A2, GPR68, PIM2, GABRA4, DHH, COL24A1, LRCH2, SLC39A3, INS-IGF2, LHFPL2, PPP1R27, RTP4, SPC25, TC2N, ZNF791, GPR85, ALDH1A2, FOXI2, MACC1, TBXAS1, SLC13A4, LINGO4, C18orf63, CLVS1, CYP26B1, SPDYE6, IL31RA, SSC5D, TMEM119, NDNF, TGIF1, SBSN, PRDM16, EZH2, ZBTB10, TXNIP, MTHFD2, H1-5, KLF17, NELL1, POSTN, IRF2BPL, ADSS1, TMEM182, LCP2, DEPP1, LRTM3, C9, S100A11, COBL, ANKZF1, MAGEE2, S1PR2, FIBIN, NEDD4L, CDKN1B, NOVA1, TPPP3, MDGA1, SLC23A3, KLF4, IGFLR1, NACC1, FNBP1, C1QTNF3, TYMP, LEPROTL1, MC2R, CCDC112, TSC22D3, LRRC8B, CTIF, OR13J1, SOX13, DBNDD1, KRT7, FNDC1, MIDEAS, TMEM100, P3H2, MT1G, PARS2, UFSP1, CSN1S1, CDCP1, CD248, EFNA3, ANO1, SKA3, GRPEL1, IRF1, TUBB4B, CTSC, TNFRSF9, ELF3, DNAJC22, PHF3, TMEM92, DCLK1, LUM, MIMS1, OLFML3, DKK3, ACSM5, DOCK10, GCSAM, WWP2, SLC41A1, JPT1, LRRC66, ZNF547, RRAGD, NR4A2, RALGDS, SLC47A1, SAA1, PLEKHG2, CNTN3, H2AC20, ZNF292, PTPRU, GALNT5, CD28, CDK1, ANGPTL1, CALB1, MMP2, AGR2, GNRHR, ADAMTS5, GLB1L3, KCNK7, COL13A1, AIF1, GDF6, RAMP3, PGAP6, SNAPC1, ASPHD1, PRKD2, VSTM5, FCGR3A, WEE1, CRHR1, AOC3, NFAM1, ANKRD30BL, TMEM184A, ADAMTS14, SERPINA10, TMEM177, SLCO1C1, SSX2IP, C3orf80, SBNO2, RFX8, VEPH1, SRPX, HPGDS, PEAK3, RHD, PTN, NR1D1, TRAK1, MS4A7, COL6A1, RNF39, AARD, CYP4F11, PCNA, ADCY7, VPS37B, TRAPPC1, NCKAP1L, SEMA5A, MYBL2, MAJIN, SCN8A, SMCO2, CASP12, PHC2, FOXP2, CNR1, ZFP69, SFRP4, EXTL2, HERPUD1, GYS1, SPARC, ATP5MF, ARHGAP9, DLL3, NDUFB2, PLK2, LRRC9, SYNDIG1, FBN2, ALOX5AP, TPX2, UBC, THBS3, LILRB4, MON1A, ERMN, LANCL3, ACP3, TMEM151A, C3orf62, TMPRSS11D, SPRY1, ST3GAL5, SYNC, C2, FZD8, IKZF1, JCAD, FBXO45, CPZ, CDYL2, PLPP4, CIBAR2, RAB38, PITX1, TSPAN11, TNN, MMD, LCTL, TENM3, SH3GL3, RCAN1, EXO1, SP7, KIF15, CDH10, KDM3A, CRIP3, WTAP, KCNN4, TRIB1, CAPZB, C3orf52, F7, TMEM190, H3-5, MSMP, TMC7, KIF23, DMP1, NCOR2, NLRP12, ZKSCAN1, SLC13A5, MFSD2A, NRCAM, CD55, GGA2, CTU1, APOBEC3B, PRKAG2, LBX2, IER2, PPP1R3C, FCN1, EVI2A, UCHL1, PTCHD1, ONECUT2, SLC39A14, GPRIN1, FOXC2, PATJ, PPP1R3E, ERBB3, ICAM4, ERN2, BEST1, TCAF2, TMSB10, RARB, ATP8B4, CCR5, MARS2, LMNB1, SPRED3, MAFB, TNFRSF1B, ANTXR1, FHDC1, SAMD12, KDM4E, ENOX1, HK2, ADM, SCD5, ACSS1, FEM1C, TBC1D9, DYSF, CIMIP5, LOXL3, FUT4, OAS1, TPO, FGFR4, ASIC4, GPC4, FOXN3, ICMT, SPTSSB, BAALC, RASL11A, DHRS3, FN3K, MACIR, YTHDC1, F2RL3, SPOCK1, TMEM8B, TRPM3, VEGFA, TREM1, TNIP1, TDRP, IER3, TGFBI, TP53TG5, SPMIP3, HLA-DPA1, PDXP, PIM3, TLR8, MYO3A, CD300C, DOLK, METRNL, GJA1, TMEM51, SLC8A1, ZWINT, ESCO2, FOSL1, MPP2, MAOA, MARCKS, AUNIP, JUP, SLC35B2, PAQR5, STC2, CAPS, IGFBP3, DACH1, ERICH4, PRKX, GPR176, SCML1, FLOT2, ZFP36, L3MBTL4, KCNJ1, FNDC10, ZNF331, C1orf226, CCL3, ENG, CD163L1, CDH1, GRIN2D, BAG3, VWA5B2, TPRG1, TRPA1, CEBPD, ATP10B, ADGRE2, ZSCAN9, TUBA3D, PODN, ITPRID1, COXFA4L3, SKA2, BASP1, LRRC15, CPT1B, S1PR1, PRH2, PXYLP1, GOLM1, THRA, TMEM132B, GSE1, SLC46A3, HEG1, DENND3, CD79B, IRF4, ECM1, EHF, PRXL2B, S100A3, VIT, SEZ6L2, FAM20A, LIPF, ANKRD42, PCOLCE, HCK, H3C3, H1-2, ZBTB21, PARD6B, TLN2, METRN, DAZL, CFAP184, AOC2, ADAMTS2, RNMT, GALNT1, C9orf72, HLA-DRB5, MICALL2, PFKFB4, FPR3, CDKN2B, CTRB1, CMTR2, SLC25A29, SH2B2, STON1-GTF2A1L, ANKDD1B, COL25A1, FOS, GPM6B, SLC38A3, DPT, PLK1, VWC2, RNF128, ECE1, RS1, BTG3, H1-4, TMEM150C, MS4A6A, ADAMTS7, KLF2, TMEM174, TAS1R1, CNMD, CCNB1IP1, SMOC2, TSSK6, TENT5B, PINLYP, TSKU, RGS5, KCNK5, SRM, RAB31, PALM, WNT2B, MCM10, ZNG1F, PTAFR, EFCAB10, PODNL1, BHLHE41, ERICH1, DEPDC1B, FAM180A, NETO2, JUN, GRIK5, NFKB2, SAMD9, TMOD1, NUDT6, CDH9, MMP19, FN1, ITPKC, CIMIP2C, PYGM, HOXA13, ITGB2, MXD1, PPP1R15B, SLC6A16, GTF3C6, GAL3ST4, ST6GALNAC5, PRDX1, CHIT1, OSR2, ARSB, CELF2, CSMD3, RASD1, HOMER3, UCP2, FRMD6, KDM6B, TBX5, TM4SF1, SLCO4A1, SIK1, SLC6A8, DDIT3, MTFP1, TNFRSF11B, A4GNT, MYB, PDE8B, IL21R, ABLIM3, VASH2, UBALD2, DLGAP5, MLLT3, EIF4A3, BEND6, GPR171, IFNA5, HEY2, MOGAT1, COL5A2, ENO4, FAXDC2, SOD2, ALG14, PCSK9, PSMA4, CYP4B1, CRLF1, TMEM229B, IFNE, KLB, MLIP, INSR, BNC1, COL8A1, ZMAT3, PMS2, GLRA3, MMP3, AEBP1, CSNK1D, RNF157, PCDH12, H2AC15, CDA, PPP1R13B, PATL1, TMEM158, TNR, FMNL1, TNFRSF12A, GDNF, PFKFB3, RNF24, GADD45B, FSD2, VEGFC, SLC2A4, PPIC, BMAL2, DDIT4, GRM3, HMGB4, CCNA2, SHCBP1, GRIN2A, IL11, ARHGEF37, PPM1J, PM20D2, C3AR1, TMPRSS11A, SOCS1, CADM1, SERTAD1, KBTBD11, CYB5A, LCP1, CHI3L2, PNPLA7, RTL3, ETV7, NELL2, CHST13, LILRB5, GABARAPL1, SBDS, DOCK2, OMD, PDK1, CTPS1, IGSF21, TMOD4, FGL2, TRPV2, CXCL16, BOLA3, ZNF681, SMOC1, PGF, DUSP1, NNAT, NCMAP, TAGLN2, CD80, FIGNL2, LDHC, EFEMP1, SCG3, UBE2C, CYTL1, FAM78A, TMEM200B, E2F2, MYOG, ZC2HC1C, IGFBP7, ARHGAP44, ENDOU, TCF24, SUCNR1, RYBP, INHA, TF, ABLIM1, CENPN, HAVCR1, CSRNP1, SHC3, KIF14, CD70, FZD1, CDK17, TRIM29, HOXC5, SMLR1, TNNT1, LRP5, RND1, ALOX5, RASSF1, MEST, HCN1, NUTM2A, PLEK, CPN2, ELN, DTL, CD274, FOXD4, MYBPH, TESC, KLF10, H2BC11, GPX7, NDST3, PLEKHA2, MATN1, NINJ1, CENPK, ZHX2, CASZ1, CEBPB, ITGAM, NTNG2, ABHD6, RASSF7, ZNF200, ASPN, RPS27, ECT2, HOXA11, PCP4L1, MAP1LC3B, TBX4, LRATD2, H1-3, NAT2, MMP13, NFKBIE, KCNE1, ZNF474, SOWAHA, TRIB3, SLC24A3, TMSB4X, FAM222A, PANK1, DRC1, ZNF385C, STRA6, RMI2, GAS1, SHMT2, TMC3, FBP1, SYS1, CFAP90, PAQR4, MEIS3, SMIM13, SMOX, PRKRIP1, MYOC, SCIMP, LGALS9, RAMP1, FZD5, RAET1E, NXT1, TOP2A, ASB12, SYNE2, SLA, ITGB4, HIP1R, CACNA1A, MGAT3, TMEM95, CTSO, RPP40, TAFA4, NEIL3, RAB20, CAPN12, RBM24, ARHGAP18, PREX2, NFIL3, SLC25A28, RIMS2, KIF5C, NCF2, SNX25, GPRC5A, NCALD, PIGA, ABCC3, SGO1, PAK3, TSHB, KLF15, OGA, OLFML2B, BTG2, GDE1, NDC80, ORAI3, LTBP1, SPRY4, TIMCC, HMGB3, ITGA4, SAP30, KIF4B, ARID5A, PTP4A3, TICAM1, COL9A1, AK8, DDIT4L, CCNQ, LMNTD2, PLD1, NID2, KIF4A, ADAMTSL2, ADCYAP1R1, ZNF223, PROZ, OGN, VAV1, STK32B, BCKDHA, HBB, SLC35B4, NLRP13, ADAMTS16, BNIP3L, NXPH4, COL2A1, ATP8A1, PROSER2, ARPC1B, GARRE1, CBX8, ZNF516, SYNGR3, IFT122, ABTB3, KLF5, DCXR, KIF26A, MYOM2, AURKA, FZD10, TSPAN2, CCDC60, MKI67, THSD4, NKX3-2, MID1, ITGB3, PLEKHG1, DOP1B, RAG1, PLA2G5, B3GNT8, RCOR2, ZNF671, OLFM2, EFHD1, LRRC17, SLC38A5, MYO1H, TPST2, PLK3, FBLN5, GABRB2, C8B, COL6A3, TTK, PWWP3B, CTTNBP2, CCNB3, HES1, APOF, APMAP, MAP3K9, DDX25, SULF1, ECE2, MMP9, GGH, TCEAL6, CCN1, ZFAND5, RHOU, PAPPA2, MYO15A, TNFSF11, SH3BP5, MAFK, FAM171A1, ALDH2, FOXO3, CLEC7A, C20orf203, SPP1, SLC16A3, FOSL2, SREBF1, NUSAP1, SPSB2, AKNA, HDHD5, ASTN2, RTN1, ZBBX, TIPARP, KLF9, ASPM, PLAU, HLA-DRB1, PCK1, MXRA5, FCGR2A, PDGFC, C11orf16, FLG2, PLEKHS1, PLLP, ALDH1B1, SPATA31F1, ERICH6B, CD163, MSX2, HSPA6, TXNRD3, PIK3AP1, SLC12A5, RSPO2, THSD7B, HMGA2, JMJD6, ODC1, SNX33, UCP3, RPS6KA4, KIF20A, DEPDC1, CFI, STXBP5L, DLK2, ERN1, CCN2, ACKR3, CXCR3, C1QL1, PNMA8A, CACNA1H, SPA17, PI4K2A, P2RY6, ICAM1, PROX2, H4C1, PGLYRP1, KCNJ9, PENK, SCG5, INHBB, ABHD4, PAXX, PLD6, PDK4, SPAG4, POGLUT2, VAT1L, SAT1, YEATS2, COL7A1, BCR, THY1, RELT, ENO2, BCL7A, CCR1, DUSP8, MXI1, ERO1A, GJB2, IQCN, PTGS2, HPN, SCG2, CDKN3, PLCZ1, PLA2G2A, TUBA8, PHACTR3, PPFIA4, ANGPT1, TTC9, SBSPON, HOXD1, HLA-DQA1, GINS3, HSD11B1, LY6D, ZMAT4, FJX1, PTP4A1, NR4A3, PHF21A, KCNH2, AKR1C2, SEMA4B, ZNF423, COX17, EFNA1, CHD5, JMY, ADGRE1, SERPINE2, RGS17, KLHL4, BMAL1, ZSWIM3, AP3B2, RIOK3, LAMC3, APOE, SLC9C1, COA6, NCAM1, PLEK2, HBD, IGFL2, PLXDC1, JUNB, TCF7, MTX1, PLD4, NT5E, SKA1, PNOC, SGSM1, GALNT7, CKB, ABTB1, HBZ, H2BC3, CDH11, MMP8, RORC, CIART, KLRB1, OPRK1, ABCA12, KCND3, EPOP, CCN4, CCNB1, PALD1, GINS1, REP15, P3H4, RBPMS2, CHPF2, PCYOX1L, LIF, NFKBIL1, CIMIP2A, HEATR9, SLC36A1, KYNU, AVPI1, OPTC, BLID, EN1, ACSM4, ACADL, STC1, ANKRD37, ZNF99, SLC43A2, TIPE2, GLYAT, DCAF4L1, SLAIN1, NAMPT, TFCP2L1, EIF4EBP3, HYDIN, E2F8, CCNG2, FAM131C, FAABTP, AOAH, GNAT1, MRPL39, SYT11, NRK, SLC2A3, CSNK1E, HEATR3, CDKN1C, TUBB3, RTN2, SORL1, GNG11, ZKSCAN7, DKK1, CEBPG, FAM217A, CCNL1, HMMR, SH3KBP1, CLK3, HOMER2, CLSPN, CDK2AP1, VANGL1, TMEM176A, LSM1, TAS2R14, NKAIN4, NDUFB3, MLF1, ZGLP1, FAM169A, TLL1, KCNT2, S1PR3, ALDH1L1, TUFT1, MYOZ3, LRP1B, SLC38A7, TAS2R13, ROR1, C1QC, PPP1R14C, ARHGAP11B, RAC2, ARHGEF38, XKR8, C12orf60, NDRG1, PRMT2IP, VWA2, DYNLT4, GADD45A, HAPLN1, WSB1, IL6R, NCK1, GPR88, SLC6A15, OTOF, SPRING1, TSPYL2, KDM7A, MYEF2, SYCP2L, ANGPTL2, PRLR, FAM162A, OXNAD1, RASSF2, TNF, EEPD1, EIF4EBP1, MPZL3, G0S2, KCNS1, NPTX2, TYROBP, NYAP1, PIEZO2, DLGAP2, BHLHE40, SCRG1, SOX10, VENTX, GTF2E1, UROC1, GFAP, AMTN, BLOC1S1, PEDS1, MATN4, CYBB, RRM2, PSRC1, ITPRIP, PTGES, MAB21L2, GGTA1, SGCG, CERK, EGR1, GPBAR1, BPGM, MT1A, IMPG1, COL6A6, ELL3, PPARG, LINGO3, ARNT2, GDF15, GFRA2, PELO, C1R, LPAR4, TBC1D2B, NCAPG, PPP1R15A, TMEM14A, ASTL, LNX1, BIRC7, FOXA3, KCNJ15, RGS1, MSL3B, OR13D1, PDZRN4, TMEM200A, TRIP13, BCL6, TBX3, DAPK2, PNRC1, CD84, ING1, SPEN, FABP2, ZKSCAN4, NHSL3, SLC3A2, DIO2, C10orf105, MICAL2, CYP2W1, ZC2HC1B, CDC20, MICB, TUBB1, ENC1, HRCT1, PARM1, PEBP4, SACK1D, HAGHL, KHDRBS3, DIAPH3, ATP5MGL, FADD, C17orf78, SSTR5, INSIG1, CRELD2, LYPLA1, HTRA3, NAGPA, HSD11B2, SERPINF1, TMEM178B, MLXIP, SAMSN1, OSTC, AURKB, CPLANE2, DHRS13, ARPC5, SMIM9, FHAD1, SAMHD1, TBL1Y, WDR86, MYLIP, TNFAIP6, PTPRZ1, RAB44, HSPA4L, COL11A1, CHST6, RGS19, SMTN, H3C12, ALX4, DIS3, SHISAL1, SKAP2, SLFN12, SLPI, ALKAL2, MELK, GPHA2, FUCA1, HMGB2, CRTAC1, FDXACB1, NOTCH4, METTL21A, STMP1, PTGER3, DRC5, ZBTB39, CKAP2, VLDLR, DPP4, CFAP58, SLC44A5, DIRAS1, DAW1, NCS1, DUSP2, CENPW, EXOC3L1, SAMD14, CIMAP1A, NOTCH3, ERRFI1, MME, TRPM8, PCSK6, NOD2, P4HA3, GRIK3, PKDCC, GUCY2C, GCH1, KLF11, SDSL, PIMREG, CCDC54, WDR5B, APBB1IP, ZC3H12A, TYRO3, IGFBP1, NXN, CDH2, RELA, FGF9, FBXO31, POU2F3, GZF1, ACTN2, FRMD7, BICDL2, TMEM178A, F13A1, HSPA8, NEK2, TIMP3, GLRB, SH3BP5L, CYP8B1, PCDH10, MPZL2, CRY2, CDC42EP4, GLDN, AVPR1A, KCNJ2, CCNA1, C20orf204, MNDA, MEX3B, CA12, SLC25A20, CLEC11A, CD53, GLI3, SLC29A4, REC114, SIAH2, ELL, REEP4, SACK1G, GRIN2B, SLC52A2, RIPK3, MNMIP1, KPNA2, ADGRG7, CCDC180, FBLN1, GPR156, PITPNM3, PTPRO, IZUMO4, RRH, UPK3B, NALCN, MPP3, CLEC5A, PDE3A, OPN5, ACOX2, KERA, CENPI, PDLIM4, TMEM196, ARSI, NKD2, ZNF154, CCKAR, PLEKHG7, CYTIP, DGKI, SALL4, SLC4A1, GPR61
Column: 13018_2024_4939_MOESM1_ESM.xlsx-Significant_genes_n_2253-Supplemental_Table_S2_DEGs_between_OA_and_normal_human_cartilage

Paper: PMC11270794 (part 1 of 2)
